Paper: PMC10023633
Source: Rummagene, which extracts columns of genes from supplementary tables. Genes are given as human symbols even where the study used another organism, and not in the table's order.

Column: 431_2022_Article_4753.nxml--Gene
Caption: In the period from **1**  The sequences of the qRT-PCR primers used in this studyCST7CD3GCD247CD8BSIRPGANKRD22MALGPR84β-ACTIN
Genes (8): ANKRD22, CD247, CD3G, CD8B, CST7, GPR84, MAL, SIRPG
